Gene lists read by software from the paper's tables and supplementary files (Rummagene). Names were converted to human gene symbols, whatever the organism studied; row order is not kept.

Genes (289): ABL1, ABL2, ACVR2A, ADGRB3, AKAP6, ALK, ALPK3, ALS2, ANAPC5, ANKHD1, ANKK1, APBB1IP, APC, ARAF, ARHGAP11A, ARHGAP29, ASTN1, ATM, ATR, ATRX, AURKA, AXL, BIRC6, BMPR1B, BRAF, BRD2, BRDT, BRSK1, CAMKK2, CASK, CASP4, CDC42BPA, CDC42BPB, CDC42BPG, CDC7, CDH1, CDK15, CDK8, CDKL2, CDKL5, CDKN2A, CEBPA, CHD9, CHUK, CILK1, CIT, CREBBP, CSK, CSMD3, CTNNA2, CTNNB1, DAPK3, DCLK1, DCLK3, DDR1, DGKB, DNAH8, DYRK1B, DYRK2, EGFR, EIF2AK1, EIF2AK4, EPHA10, EPHA3, EPHA4, EPHA5, EPHA6, EPHA7, EPHA8, EPHB1, EPHB3, EPHB4, EPHB6, ERBB2, ERBB3, ERBB4, ERN1, ERN2, FASTK, FBXO34, FBXW2, FBXW7, FER, FGFR1, FGFR2, FGFR3, FGFR4, FLT1, FLT3, FYN, GAK, GRIA4, GRIN2A, GRIN2B, GRK5, GUCY2F, HEATR5A, HECW1, HERC2, HRAS, IKBKB, IKZF3, INSR, INSRR, IPO11, IRAK1, IRAK2, ITGB7, ITK, ITPR2, JAK1, JAK2, KDR, KIT, KMT2A, KRAS, KSR2, LATS1, LATS2, LMTK1, LMTK2, LMTK3, LRP6, LRRK2, LTBP1, MAP2K4, MAP2K7, MAP3K1, MAP3K14, MAP3K2, MAP3K4, MAP3K6, MAP3K9, MAP4K1, MAP4K4, MAPK14, MAPK8, MAPK9, MAPKAPK3, MAST1, MAST2, MAST4, MATK, MELK, MERTK, MET, MLKL, MSH6, MTOR, MYCBP2, MYLK4, MYO3A, MYO3B, N4BP2, NCOA2, NEK1, NEK10, NEK6, NEK7, NEK8, NEK9, NF1, NF2, NLRP1, NLRP3, NOTCH1, NPM1, NPR1, NRAS, NRBP1, NTRK1, NTRK2, NTRK3, NUAK2, NUP153, OBSCN, PAK1, PALB2, PAXIP1, PDGFRA, PDGFRB, PDK2, PDZRN4, PIGS, PIK3CA, PINK1, PPARGC1A, PREX2, PRKCA, PRKCH, PRKCQ, PRKD1, PRKD2, PRKDC, PRKG1, PRKG2, PRP4K, PTCH1, PTCH2, PTEN, PTK2, PTPRC, PTPRT, RAF1, RB1, RET, RIMS2, RIPK1, RIPK4, ROCK1, ROCK2, ROR1, ROR2, ROS1, RPS6KA2, RPS6KA3, RPS6KA4, RPS6KB2, RPS6KC1, RUNX1, SBK1, SBNO1, SCYL2, SGK1, SGK2, SGK3, SIK3, SLK, SMAD4, SMARCAL1, SMC2, SMO, SNRK, SNTB1, SOCS1, SPEN, SRPK2, STAG3, STK11, STK26, STK3, STK31, STK32A, STK32B, STK33, STK40, TAF1, TAF1L, TAOK1, TBCK, TBK1, TEC, TESK1, TEX14, TGFBR2, TIE1, TNK2, TNKS2, TNPO3, TOP2B, TOPBP1, TP53, TRIM33, TRIM36, TRIO, TRPM6, TRPM7, TRPS1, TRRAP, TTBK1, TTBK2, TTK, TTN, TWF2, TYK2, UBE2O, UBR5, ULK1, ULK2, VHL, VPS13B, WNK1, WNK2, WNK3, WNK4, WT1, XPO5, ZAP70, ZNF608
Column: pone.0013180.s004.txt--name
Caption: the CCA network was calculated according to the formula presented by Barabasi and Oltvai (**File S4**)  List of network nodes and their mutation frequency, degree and clustering coefficient (CC).(0.01 MB TXT)  Click here for additional data file

Paper: PMC2949398
